Paper: PMC9424154
Source: Rummagene, which extracts columns of genes from supplementary tables. Genes are given as human symbols even where the study used another organism, and not in the table's order.

Column: 13402_2022_685_MOESM1_ESM.docx-0-Unnamed_0
Caption: patients based on CNA profiles revealed no clear distinction between both groups (Supplementary Fig. **1**)  Supplementary file1 (DOCX 69 kb)
Genes (11): CCND1 ZNF703 FGFR1 CPD ADAM9 TOP2A AURKA ESR1 MED1 CDC6 MAPT

Column: 13402_2022_Article_685.nxml--Unnamed_0
Caption: 0.046 and tended to show fewer high-level amplifications than non-PABC triple negative tumors. Table **2**  Gene-specific frequencies of copy number alterations by MLPA in pregnancy-associated breast cancer (PABC) and non-PABC patients. Mean and median MLPA copy number ratio, including standard deviation (stdev) and interquartile range (iqr), as well as the results of inter-group statistical comparison, are also givenGeneESR1EGFRZNF703FGFR1ADAM9IKBKBPRDM14MTDHMYCCCND1EMSYCDH1CPDMED1ERBB2CDC6TOP2AMAPTPPM1DBIRC5CCNE1AURKA
Genes (22): ZNF703 CDH1 MTDH BIRC5 AURKA IKBKB EMSY EGFR PRDM14 FGFR1 ERBB2 PPM1D CCND1 MAPT CPD ESR1 MYC CDC6 TOP2A MED1 CCNE1 ADAM9
